Source: Rummagene, which extracts columns of genes from supplementary tables. Genes are given as human symbols even where the study used another organism, and not in the table's order.

Genes (18): AFP ALB ASGR1 CD68 CYP3A4 EPCAM GAPDH HMOX1 HNF4A IL10 IL1A IL4 IL6 LGR5 SOX9 SULT2A1 TNF UGT1A1
Column: media-1.pdf-0-Genes

Paper: PMC10996672
